Gene lists read by software from the paper's tables and supplementary files (Rummagene). Names were converted to human gene symbols, whatever the organism studied; row order is not kept.

Genes (8): BAD, BBC3, BCL2L11, BID, BIK, BMF, HRK, PMAIP1
Column: ijms-19-00958.nxml--BH3-Only_Proteins
Caption: relatives, whereas only some of them can also trigger BAX/BAK activation through direct binding (**Table 1**)  STRING software was used to search for each BH3-only protein interactors. Only experimentally-validated interactions with a minimum score of 0.4 (medium confidence) are reported in the table. Interactors reported for HRK were identified by searching with a minimum score of 0.15 (low confidence)BADBIDBIKBIMBMFHRKNOXAPUMA

Paper: PMC5979352
